Paper: PMC8278664
Gene lists read by software from the paper's tables and supplementary files (Rummagene). Names were converted to human gene symbols, whatever the organism studied; row order is not kept.

Column: 12864_2021_Article_7867.nxml--Gene
Caption: As shown in Fig. 3 and Table **1**  PS values of the top 20 pathwaysBAG5F2THBDPROS1XRCC6ZHX1HGFACSLC30A2WWC1METTL27ERBB4MTMR6HIF3AHNRNPDLPSME8NCAPH2VEGFDFGG
Genes (17): BAG5 ERBB4 F2 FGG HGFAC HIF3A HNRNPDL METTL27 MTMR6 NCAPH2 PROS1 SLC30A2 THBD VEGFD WWC1 XRCC6 ZHX1
